Paper: PMC3446358 (part 1 of 2)
Source: Rummagene, which extracts columns of genes from supplementary tables. Genes are given as human symbols even where the study used another organism, and not in the table's order.

Column: bcr3211-S7.XLS-LD_KR_WT-Gene_Name; bcr3211-S8.XLS-Bonnefoi_-_Heat_Map_Genes-Gene_Symbol
Caption: in mice [45,46]. Functional studies indicate that MSX2 induces cyclin D1 and E1 expression [4**7**]  Additional file 7The ligand-dependent (LD) and ligand-independent (LI) KR > WT gene signatures. For each gene signature, the gene names, normalized expression values, and the BH adjusted P values are provided for all biological samples and sample comparisons. The LD (151 genes) and LI (92 genes) KR > WT gene signature lists are provided in whole  Click here for file
Genes (136): ADAMTS8, AFAP1L2, AKR1C3, APCDD1, ARID5B, ASB9, ATG12, B3GAT1, BATF, BHLHE40, C14orf132, C18orf54, CALB2, CBLL1, CHN2, CR2, CRLF1, CXCL12, CYP1A2, DDC, DDIT4, DIO2, DLL1, DTX2, EAF2, ELF3, ELF5, EMX1, ESRRG, ETS2, FAM13A, FBLN5, FBXO32, FNBP1L, FOXA1, FOXD2, FOXJ2, FUT1, GAL, GATA3, GET3, GLUL, GRB7, H2BC21, HBEGF, HCAR1, HOXB2, HPCAL1, IGFBP5, IGSF11, ITPKA, JADE1, KCNK2, KHDRBS3, KIAA0513, KLF9, KLHL26, LPIN1, MAP1A, MB21D2, MBNL2, MBOAT2, MEF2D, MFSD6, MSX2, NBN, NDRG1, NHS, NIBAN2, OGFRL1, OVOL2, PCDH17, PDK4, PGM2L1, PGR, PHLDA1, PIAS1, PLPP3, PLXNA1, PNMT, PON3, PTGER4, PXMP4, RAB20, RANBP3L, RGS2, RHOB, RND3, RORC, RUNX1, S1PR3, SAG, SCNN1G, SGK1, SGPP2, SGSM1, SLC11A2, SLC16A9, SLC26A3, SLC2A3, SLC35C1, SLC37A2, SLC39A14, SLC7A2, SMOX, SNX30, SNX33, SOCS2, SOX2, SPINK13, SPINT3, SPRY1, SPTSSA, TDRD9, TFAP2A, TFAP2B, THY1, TMEM37, TMEM61, TOB1, TP53BP1, TRIB1, TRIM24, TRIM48, TRIM51, TSC22D1, TUBA3D, TUBA3E, TXNIP, UTS2B, VASN, VAV3, VCF1, ZBTB16, ZMYND8, ZNF26

Column: bcr3211-S7.XLS-LI_KR_WT-Gene_Name
Genes (78): ABCA1, ABCA3, ABCC11, ACOX2, AKR1C3, ALCAM, ANKRD6, APOD, ATP2C2, ATP6V0A4, BCHE, CDH10, CDH8, CHN2, CLDN1, CRYM, CST6, CXCL14, CXCR4, DHRS2, DNASE1L1, DUSP6, EFNB2, FAM241A, FAM43A, FLRT3, FNDC3B, FUT8, GAGE12D, GAGE12F, GAGE7, GAGE8, GALNT12, GASK1B, GNAT3, GPR180, GREM2, HERPUD1, HIGD1A, HOPX, HOXC6, ITGAV, ITGB5, JAM2, KCNMA1, KITLG, KLF4, KLHL13, L1CAM, LIPG, LRRN1, NLGN1, PABPC1, PCDH11X, PDE4B, PLEKHA2, PLXDC2, RAP2C, RIPPLY3, RND1, S100P, SC5D, SERPINB1, SGCE, SLC25A18, SMPDL3A, SORL1, SPRED1, SPRR3, SPRY2, ST3GAL5, TNFRSF19, TSKU, UQCC1, VCX, VCX3A, VCX3B, ZNF789

Column: bcr3211-S8.XLS-Bonnefoi_-_Overlaping_Genes-Genes_that_appear_in_both_concepts
Caption: MSX2 induces cyclin D1 and E1 expression [47], is involved in RAS-mediated cellular transformation [4**8**]  Additional file 8Breast tumor Oncomine concepts associated with PR dependent gene signatures. This Excel workbook contains detailed data produced from the Oncomine analysis described in Figure 5. All Oncomine breast cancer dataset concepts that were associated with various gene signatures are provided, including the LD KR > WT gene signature. Of these, five ERBB2-positive datasets (three tumor and two cell line) were associated with the LD KR > WT concept (rows shown in yellow background). For one of these significantly associated concepts, a table of the overlapping genes present in both the PR-gene signature concept (LD KR > WT) and the ERBB2-positive associated concept (from the Bonnefoi et al. dataset [64]) is available. Also, the top 20 genes presented in the heat map (Figure 5A) are available (shaded with yellow background), in addition to all other genes from the dataset [64] not shown in the heat map. This Oncomine dataset [64] is defined as 'genes over-expressed in Ductal Breast Carcinoma ERBB2-positive tumors'  Click here for file
Genes (21): ARID5B, CHN2, DDC, FOXA1, GATA3, GRB7, HCAR1, HOXB2, KLF9, MSX2, PNMT, RHOB, S1PR3, SGSM1, SPRY1, SPTSSA, TFAP2B, TOB1, TSC22D1, VAV3, ZMYND8

Column: bcr3211-S3.XLS-LD_Genes-A
Caption: Gene set enrichment analysis (GSEA) software [**3**]  Additional file 3Overlapping lists of PR-dependent target genes from previously described gene expression microarrays. Excel workbook comparing previously known PR target genes [21,22] to novel PR target genes discovered herein. Three different gene lists were compared using Venn diagram analyses: genes upregulated by WT PR, upregulated by SUMO-deficient KR PR, or previously known genes upregulated by WT PR-B. Genes identified herein were upregulated > 1.5 fold BH adjusted P < 0.01. Analyses were performed for genes upregulated in response to progestin treatment or genes upregulated in ligand-independent conditions. Analyses of genes downregulated by PR were omitted (few PR target genes were previously known to be downregulated by PR-B). Notably, very few ligand-independent PR target genes have been reported to date [21]. Perhaps not surprisingly, we observed little overlap between these datasets  Click here for file
Genes (304): ABTB2, ADORA1, ADORA2A, ADORA2B, AHCTF1, AHDC1, AIMP2, AKAP17A, AKIRIN1, ALDOA, ALPL, ANKRD11, ANKRD16, ARHGAP17, ARHGAP27, ARMC2, ARRB1, ARRDC1, ASAP2, ASB1, ASB13, ASPHD2, ATF3, ATP10A, ATP6V0A2, AUNIP, AVPI1, BAG3, BAG5, BBS12, BCAR1, BCL2L11, BFAR, BLM, BNIP3L, C7orf57, CAB39, CADM1, CAMK2B, CARNMT1, CASD1, CBX4, CCNE1, CCNE2, CDC20, CDK19, CDKN1A, CEACAM1, CFLAR, CHCHD4, CHST7, CHUK, CITED1, CITED4, CNTNAP2, COA7, CRK, CSPG5, CSPP1, CTPS1, CTSH, CXCR4, CYB5A, CYREN, CYTH1, DCUN1D5, DDIAS, DENND2C, DNAAF1, DNAJB6, DNASE1L3, DTWD1, DUSP4, DYRK3, E2F3, ECE2, EGF, EHD4, EIF1B, ELOVL1, EPB41L3, EPHB4, EPN2, ERLIN1, ESPL1, ETV7, EXTL3, FAM171A1, FAM222A, FAM43A, FAM86B1, FAM89A, FAR1, FETUB, FHIP2A, FIGNL1, FIP1L1, FSTL3, FYB2, FZD9, GABRQ, GADD45A, GALK1, GASK1B, GDPD5, GEMIN4, GGA2, GID4, GLCE, GNPTAB, GNRH1, GOLM1, GPR137C, GPRC5C, GPT2, GRHL1, GRHPR, GRPEL1, GRPEL2, GTPBP4, HCCS, HCN3, HLA-DMB, HNF1A, HS6ST1, HSPB8, HTRA1, IFFO2, IFRD1, IFT25, ITSN1, KCNB1, KCND1, KCNG3, KDM4B, KHK, KLF11, KLF13, KLHL5, KLK3, KPNA3, LACTB, LARP6, LCOR, LDHA, LMO7, LRP4, LRP8, LRR1, LTV1, LYPD6, LYSMD4, MALT1, MAMLD1, MAP3K4, MAPK1, MAPRE3, MARS2, MCM10, MEAF6, MECP2, MIMS1, MLPH, MMP15, MND1, MRGBP, MRPS25, MT2A, MTCL1, MTFP1, MTMR12, MTRR, MUC5AC, MYCBP2, MYCN, MYT1L, NABP1, NCOA1, NINJ1, NIP7, NKD2, NKTR, NOP56, NPHP3, NRG4, NUP153, NUP210, ORC6, OSBPL3, OTULIN, OVGP1, P4HA2, PAGE4, PATZ1, PCBP4, PDE5A, PDPK1, PDS5B, PEX14, PFN2, PIK3C2A, PIK3R2, PINX1, PLAGL2, PLEKHF1, PLEKHG6, POLR1E, PPARGC1B, PPFIA1, PPL, PPP2R2D, PPRC1, PRDM1, PRKCE, RAB11FIP5, RAB23, RAMAC, RASSF5, RERE, RGL1, RIC8A, RIPK1, RIPK4, RIT1, RNF122, RNF149, RPP25, RPS6KA2, RRBP1, RREB1, RRM2B, SEC62, SELENOS, SEPTIN14, SETD3, SGSM2, SH3BP5, SHB, SHOC1, SHQ1, SIAH2, SIK1, SIRT2, SLC2A10, SLC2A8, SLC30A1, SLC35A3, SLC4A7, SLC66A2, SLC6A12, SLC7A5, SOS1, SQSTM1, STC2, STK24, SUN2, SUV39H1, SYT11, TADA2B, TBC1D2, TEX15, TEX2, TGIF1, TLN2, TMEM181, TMEM185A, TMEM229B, TMEM268, TMEM51, TMEM70, TNFRSF10A, TPD52, TRAF3IP2, TRIM22, TSC22D2, TUSC1, TXLNG, UBALD1, UBE3C, UHRF1, ULK2, UNC5B, UNC93B1, UST, VPS9D1, WDR43, WDR91, WNT1, XRCC3, YWHAG, ZBTB7C, ZC3H12A, ZIC2, ZMYND11, ZNF276, ZNF282, ZNF319, ZNF473, ZNF579, ZNF598, ZNF703, ZNF761, ZNF784, ZXDB

Column: bcr3211-S3.XLS-LD_Genes-B
Genes (230): AADAT, ABCD3, ABCG5, ACTA1, ADAMTS8, AFAP1L2, APOBEC2, ARID3A, ARNT2, ATG12, ATP13A4, ATP2C2, B4GALT4, BCAS4, C14orf132, C18orf54, C1orf115, CADM4, CARD14, CARD16, CCDC69, CCL27, CCNF, CDC42EP3, CDH10, CDKN2B, CEBPB, CHD1L, CHST11, CKAP2, CLDN8, COL4A2, CPEB4, CPM, CR2, CRLF1, CRY2, CSNK1G1, CTCFL, CXCL8, DAGLA, DCBLD1, DDIT4, DENND5B, DHCR7, DHX8, DIO2, DLL1, DLX1, DTX2, DUSP6, DVL2, ELL, ELOC, EMX1, ERCC2, ESRRG, ETNK2, EVL, FAM216A, FAS, FEM1A, FGF18, FGFRL1, FMO5, FOXJ2, FOXN3, FUT7, FZD4, GALNT10, GBA1, GCOM1, GPAT4, GPR6, GRHL2, GSE1, GTPBP2, HBEGF, HEY1, HHEX, HOPX, HSD17B1, HSPH1, IFT122, IGSF11, IGSF5, IMPA2, ING1, IQCB1, ITPRIP, JADE1, KCNJ11, KCNS3, KDM3A, KLHL2, KLHL26, KLHL36, LAMA3, LHFPL2, LIFR, LIPE, LOX, LYAR, MAMDC2, MAML2, MAP1A, MAP1B, MAPKBP1, MARK3, MBOAT2, MED17, MED27, MFSD6, MRPS6, MSX1, NACC2, NADK2, NCR3LG1, NEBL, NEO1, NF2, NFIC, NIBAN2, NPRL3, NSDHL, NTAQ1, ONECUT2, OSBPL5, P4HA1, PACSIN2, PAG1, PCGF2, PCSK6, PDZD2, PGR, PHC2, PHLDA1, PIAS1, PKD2, PLAAT1, PLCE1, PLIN3, PLXNA1, POMT1, PPFIBP2, PPP1R13B, PPP4R3A, PRKAG2, PTGER4, RAB20, RAB29, RAB6B, RCOR3, RFTN1, RGS19, RGS2, RHOB, RIOK1, RNF8, RSL1D1, SACS, SAG, SCNN1G, SERPINA3, SETBP1, SFTPC, SGSM1, SHROOM3, SLC18B1, SLC22A6, SLC25A15, SLC2A3, SLC35C1, SLC37A2, SLC41A2, SLC5A3, SLC6A6, SLCO2A1, SNF8, SNN, SNPH, SNX33, SOCS2, SOX9, SPIN1, SPINK13, SPINT3, SPTSSA, SSBP2, SSR3, STK39, STX11, SULF2, SV2B, TACC2, TACR1, TCF15, TENT4A, TENT4B, TENT5B, TENT5C, TGFBR3, THAP4, THOC5, THY1, TMEM158, TMEM259, TMEM37, TMEM61, TMEM80, TMEM8B, TMPRSS2, TNFAIP3, TP53BP1, TPPP, TRA2B, TRIB1, TRIM24, TRIM48, TRIM51, TUBA3C, TUBB2A, UGP2, VEZF1, WDR45B, ZBTB6, ZFYVE27, ZNF26, ZNF557, ZPR1

Column: bcr3211-S3.XLS-LD_Genes-C
Genes (35): AK4, ALDH1A3, AP1G1, BCL6, BTG1, CAP2, CCND3, CDC6, CHKA, CPT2, CTBS, DDX21, EIF1AX, EIF5B, ELL2, GSTM3, IER3, ITGA6, LIG1, NOP16, NOP2, NPC1, NUP160, PCNA, PFKP, PPIF, PRAME, PRRX1, PTP4A2, SERPINA5, SRSF7, ST3GAL4, VASP, VEGFA, ZEB1

Column: bcr3211-S3.XLS-LD_Genes-D
Genes (331): ABCB10, ABCC8, ABHD6, ABLIM3, ABTB3, ACBD7, ACOT11, ACOT6, ACSL3, ADCY1, ADGRA2, ADRB2, AEN, AFF3, AFMID, AGAP1, AGO2, AKR1D1, AMMECR1L, AMOT, ANKRD24, ANKRD28, ARHGEF4, ARMC12, ASAP2, ASB9, ATAD2, ATG101, ATP1A1, ATP5ME, B3GAT1, B3GNT2, BBS1, BCCIP, BDNF, BICD2, BNIP3, C3orf70, C9orf152, CA4, CACNA1I, CALB2, CALD1, CAMSAP1, CAPN7, CBFA2T3, CBFB, CBLB, CBLL1, CCDC15, CCDC86, CCND1, CD52, CDC25A, CDK5R1, CEBPG, CFAP20, CHAC1, CHMP1B, CHN2, CHST1, CHST10, CHST3, CHSY1, CIART, CLCC1, CLIC4, CLMN, CLPTM1L, CMTM7, COPRS, CORO2B, CSRNP1, CTPS2, CXCL12, DDX24, DEAF1, DEFB132, DEGS1, DENND2B, DGLUCY, DTL, DYNC2I1, DYNLL1, EAF2, EGFLAM, EIF4A3, ELFN2, ELK1, ELOVL5, ERICH1, ERN1, ETS2, EZR, FAM107B, FAM53B, FCRLB, FERMT2, FGF9, FHDC1, FHL3, FJX1, FLVCR2, FMNL2, FNDC3B, FOXO4, FOXP4, FRMPD1, FZD1, GCLC, GINS2, GJB2, GJB6, GLRX, GMPR, GNA12, GOLPH3, GPC4, GPR161, GPSM2, HBA2, HERC5, HES2, HIF1A, HK2, HOMER2, HSD17B2, HSPA6, IL20RA, IMPDH1, INIP, ITPKA, JAG1, JMJD6, KBTBD11, KCNJ4, KCNK13, KCTD3, KDF1, KHDRBS3, KIAA0040, KIAA0232, KLF15, KLK4, KRT72, KRT73, L3HYPDH, LAD1, LCMT1, LEF1, LHFPL6, LRIG1, LRRC31, MAFB, MAN1A1, MAP3K3, MARVELD3, MAT2A, MERTK, MICAL2, MMP25, MPRIP, MRAS, MRFAP1, MSRB1, MTMR9, MTNAP1, MYC, NAGK, NAMPT, NAP1L4, NAV2, NBPF10, NBPF20, NETO2, NEURL1B, NFIL3, NFKBIE, NHS, NIPAL3, NOL3, NOP16, NOTCH2, NPTX1, NTRK1, NUPR1, OGFRL1, OPRL1, OSBPL6, OTULINL, OXSR1, PACSIN1, PDK4, PDXP, PFKFB3, PFKFB4, PHACTR3, PHETA1, PI15, PIERCE2, PIK3CB, PKD2L1, PKNOX2, PLA2G10, PLA2G4E, PLAUR, PLCB2, PLCG1, PLCXD1, PLD6, PLIN2, PMAIP1, PPP1CB, PPP1R14C, PPP2CB, PPP3CC, PPTC7, PRICKLE1, PRKAB2, PRLR, PTGER2, PUS1, PXMP4, PXYLP1, RAB11FIP1, RALBP1, RANBP3L, RAP1GAP2, RAPGEF2, RASD2, RASGRP1, RBM24, RBP2, RBPMS2, RCAN1, RCL1, RGCC, RHOU, RNF14, RNF217, RNF24, RPF2, RPS6KA5, RYR3, S100A13, SCML1, SCRG1, SCRN1, SEC14L2, SEMA6A, SEPTIN4, SEPTIN5, SERPINE2, SETD7, SGK1, SGPP2, SHANK3, SLBP, SLC16A9, SLC22A23, SLC22A5, SLC25A17, SLC25A18, SLC25A25, SLC26A11, SLC26A3, SLC2A1, SLC41A1, SLC5A6, SLCO4A1, SMCO4, SMOX, SNX30, SP110, SPAG4, SPATA33, SPSB1, SRGAP1, SRGN, SRPK2, SRSF7, STMN3, STOM, SYBU, TAF5L, TBC1D20, TDRD9, TESC, TEX10, TFCP2L1, THAP7, TIPE3, TLCD3A, TMEM266, TMEM43, TMEM63C, TNFRSF10B, TNIP2, TOR1AIP2, TP53RK, TPRA1, TRIM35, TRNP1, TSC22D1, TSC22D3, TSPAN3, TTC39B, TUBA3D, TUBA3E, UBASH3B, URB2, USP37, UTS2B, VAV2, VCF1, VCL, VEGFA, VLDLR, WHRN, YTHDF1, ZBTB16, ZCCHC14, ZDHHC14, ZFYVE21, ZHX1, ZMYND19, ZNF189, ZNF215, ZNF280C, ZNF541, ZNF57

Column: bcr3211-S3.XLS-LD_Genes-E
Genes (12): AKR1C3, DDC, GAL, GLUL, HPCAL1, KCNK1, KIAA0513, KLF9, MSX2, PDGFA, PNMT, SNAPC1

Column: bcr3211-S3.XLS-LD_Genes-F
Genes (16): ATP1B1, CAPN2, DPYSL2, DYNLL1, EZR, F2RL1, GREB1, KANK1, NQO2, PISD, RRP1B, SMPDL3B, STEAP1, TTLL12, UGCG, ZNF354A

Column: bcr3211-S3.XLS-LD_Genes-G
Genes (52): ACOX1, ACSL1, ADARB1, AKAP13, AMD1, BIRC3, CA12, CD59, CEBPD, CREB3L2, CTDSPL, CYRIA, DNAJB4, EGFR, EP400, F3, FKBP5, FOXC1, FOXO1, G6PC1, GAS6, GOT1, GRB10, HSD11B2, HSPA2, KCNG1, KLF4, LDLRAD4, MPHOSPH10, MTSS1, MYO10, NDRG1, NET1, NFKBIA, PDLIM1, PIM2, PIP5K1B, PPM1H, RASSF2, S100P, SLC31A2, SLC39A14, SNTB2, ST3GAL1, STAT5A, TBC1D8, TIPARP, TNFRSF21, TRAF5, UCK2, URB2, VDR

Column: bcr3211-S3.XLS-LI_Genes-A
Genes (185): ACKR3, ADCY9, AHNAK2, ALDH1A3, APCDD1, AQR, ARID5B, ARPC1B, ATP1B1, BACC1, BACE1, BMP7, C2CD5, CCDC77, CCNDBP1, CCNO, CDK5RAP2, CEACAM6, CENPV, CERK, CHRM1, CLK3, CLTCL1, CSF2RA, CSK, CYB5D1, CYP1A2, DBNL, DDX56, DECR1, DET1, DIS3L, DNAJA4, DNALI1, DPY19L1, DUT, EDC3, ELF3, ELF5, ELMO3, EML3, ENTPD8, EPB41L5, EVPL, EYA2, FAH, FAM110B, FAM133A, FAM174B, FBXO4, FCGRT, FGF12, FGFR4, FNBP1L, FRAT2, FXYD3, GALK2, GATD3, GCOM1, GEMIN8, GGACT, GGCT, GRK4, GTF2IRD1, GTPBP6, HDDC3, HES6, HNRNPDL, HOXA5, HOXB7, IL17RC, IL32, INSYN2A, INTS15, IRX4, ITGB1BP1, KBTBD11, KLF13, KLHL35, LANCL2, LMO2, LRIG3, LRRC28, LURAP1L, LY6G6C, MAP2K5, MB, MEIS2, MRPL46, MRPS11, MRPS21, MST1, MTARC1, MTHFR, MTMR10, MTURN, MUC20, MX1, MYH14, MYO5C, NDRG2, NDUFAF1, NEDD4, NEK8, NOD1, NUDCD3, NUDT7, OAT, OGDH, PADI3, PARP16, PDS5B, PEPD, PEX11A, PGM2L1, PIERCE1, PIGB, PLA2G10, PLA2G4B, PLCG2, PLEC, PLEKHG4B, PLLP, PLXNA1, PNCK, POLM, POM121C, PPIP5K1, PRKAR1B, PSCA, PTK6, RAP1GAP, RAPGEFL1, RGCC, RGMA, RP9, RPAP1, RPL4, RPLP1, RPS23, RSL24D1, RTN4, S1PR5, SCUBE2, SELENOS, SH3PXD2A, SIN3A, SIRPA, SKIC8, SLC24A1, SLC41A3, SLC7A2, SLTM, SMAD6, SNUPN, SORBS2, SOX9, SPIRE2, ST6GAL1, STARD13, STEAP2, STMN3, STOX1, SUSD2, SYNC, TBATA, TBC1D2B, TCF12, TGM1, TJP3, TMEM44, TPK1, TSPEAR, TYRO3, TYW1B, UBE2Q2, UBL7, VAV3, VPS37D, WNT3A, ZDHHC1, ZDHHC4, ZNF106, ZNF512, ZNF770

Column: bcr3211-S3.XLS-LI_Genes-B
Genes (88): ABCA1, ABCA3, ADGRL2, AGPAT4, AIF1L, ANKMY2, ANP32A, APOBEC3A, APP, AQP11, ARHGDIB, ATP7B, BZW2, C6orf141, C6orf62, CCZ1B, CD44, CDC50B, COBL, COL4A6, COQ8B, CORO2A, CRACR2B, CRAT, CRYM, CXCL14, CXXC4, DLX5, DMTF1, DOK4, DSP, FAM13C, FAM221A, FLRT3, GNMT, HBA2, HIBADH, HIRA, HMGB3, HMGCS1, IRS1, ITPK1, KCNV1, KIF16B, KITLG, LINGO4, LIPF, MAN1A1, MAST4, MDGA2, MTA3, NLGN1, NOS3, PAQR3, PC, PDE4B, PDIK1L, PIK3R1, PLCB1, PLCXD1, PLEKHA2, RAP2C, RHOV, RIPPLY3, RMND1, RPL9, RTN1, S100A8, S100P, SERPINB1, SGCE, SGPP2, SLC16A1, SLCO3A1, SMPDL3A, SPOPL, SPRED1, SPRR3, TC2N, TGM1, TIA1, TMEM106B, TMSB10, TMTC2, TNFRSF19, TSPAN13, VPS41, ZNF268

Column: bcr3211-S3.XLS-LI_Genes-C
Genes (19): CDKN1A, COL6A1, GPRC5A, MAP2K3, MBOAT7, MVP, NQO1, OCEL1, OGG1, P2RX4, PAPSS2, PRLR, RASGRP2, SLC39A8, SPRY2, STC1, TGFBI, TGM1, UGDH

Column: bcr3211-S3.XLS-LI_Genes-D
Genes (143): ACSS1, ALCAM, APOD, AR, ARL4A, ATP2A3, ATP6V0A4, ATP6V1C2, ATP9A, B3GALT4, BAMBI, BMF, CCPG1, CCT6B, CD36, CDK13, CGNL1, CKMT1A, CKMT1B, CLDN22, CLDN3, CNGB1, COL17A1, CTNND2, CTSC, CYP1A1, DIPK2A, DMD, DNAJC17, DNAJC30, DTX2, ELAPOR1, ELAPOR2, ESR1, EVL, EXOSC10, FAM13A, FAM20C, FBP1, FGFR3, FIBCD1, FMO1, FMO4, FOXN3, FOXN4, FSTL5, FUT2, FUT4, GATA5, GNAT3, GRB10, GSDME, GTF2I, GTF2IRD2B, HEY1, HEY2, HYAL1, ICA1, ID2, IGFBP5, IL12A, KCNF1, KCNK2, KCNK6, KCNMA1, KLK10, KNSTRN, LARGE2, LCMT2, LEF1, LEO1, LFNG, LGALS3BP, LMO3, LRRC26, MAFB, MAGEA10, MAGED2, MAGEE1, MDK, MEGF9, METTL27, MYLK4, MYRIP, NCAM2, NIBAN1, NME4, NR2F2, NREP, OLFM1, PCDH17, PCP4, PGR, PHF14, PIP, PIWIL4, PRODH, PTGR1, PVALB, PYCARD, RAC2, RADIL, REEP1, RERGL, RHOB, RHOBTB1, RHOT1, RORC, SERHL2, SGK1, SIPA1, SLC16A14, SLC1A6, SLC25A29, SLC49A3, SLC66A3, SNX13, SOCS2, SOX2, SPG11, SQOR, ST6GALNAC2, STXBP6, SULF1, SVEP1, TCEAL9, TDRD5, TFF3, TGM1, THBS1, TIMP1, TINCR, TMEM86A, TOX3, TP53BP2, UAP1L1, UPK3B, VASH2, WDR72, XBP1, ZBTB7C, ZNF217, ZNF296

Column: bcr3211-S1.XLS-LD_Blue_-_WT-Gene_Name
Caption: T47Dco parental cell lines were characterized previously [**1**]  Additional file 1Genes differentially regulated by wild-type and SUMO-deficient PR. Gene names and their normalized expression values from each Venn diagram category (Figure 1D-E) were organized into different Excel worksheets. Multiple biological sample comparisons were performed (for example, genes upregulated by both ligand-dependent WT and KR, green category in Venn diagram); genes with absolute value log2 fold change > 0.6 (that is, > 1.5 fold up- or down-regulated) and BH adjusted P < 0.01 are presented in the corresponding Excel worksheets. In each worksheet, multiple sample comparisons (log2 fold change and BH adjusted P value) and the log2 normalized intensities are displayed for each gene. Data were sorted based on the highest expression (log2 fold change) in the specific sample comparison being presented in each corresponding Excel worksheet (columns highlighted with grey cell background color). If multiple probe sets represented a single gene, the probe set with the highest expression value was used in downstream analyses and other probe sets were removed  Click here for file
Genes (323): ABTB2, ADORA1, ADORA2A, ADORA2B, AHCTF1, AHDC1, AIMP2, AKAP17A, AKIRIN1, ALDOA, ALPL, ANKRD11, ANKRD16, ARHGAP17, ARHGAP27, ARHGEF4, ARMC2, ARRB1, ARRDC1, ASAP2, ASB1, ASB13, ASPHD2, ATF3, ATP10A, ATP1B1, ATP6V0A2, AUNIP, AVPI1, BAG3, BAG5, BBS12, BCAR1, BCL2L11, BFAR, BLM, BNIP3L, C7orf57, CAB39, CADM1, CAMK2B, CAPN2, CARNMT1, CASD1, CBX4, CCNE1, CCNE2, CDC20, CDK19, CDKN1A, CEACAM1, CFLAR, CHCHD4, CHST7, CHUK, CITED1, CITED4, CNTNAP2, COA7, CRK, CSPG5, CSPP1, CTPS1, CTSH, CXCR4, CYB5A, CYREN, CYTH1, DCUN1D5, DDIAS, DENND2C, DNAAF1, DNAJB6, DNASE1L3, DPYSL2, DTWD1, DUSP4, DYNLL1, DYRK3, E2F3, ECE2, EGF, EHD4, EIF1B, ELOVL1, EPB41L3, EPHB4, EPN2, ERLIN1, ESPL1, ETV7, EXTL3, EZR, F2RL1, FAM171A1, FAM222A, FAM43A, FAM86B1, FAM89A, FAR1, FETUB, FHIP2A, FIGNL1, FIP1L1, FSTL3, FYB2, FZD9, GABRQ, GADD45A, GALK1, GASK1B, GDPD5, GEMIN4, GGA2, GID4, GLCE, GNPTAB, GNRH1, GOLM1, GPR137C, GPRC5C, GPT2, GREB1, GRHL1, GRHPR, GRPEL1, GRPEL2, GTPBP4, HCCS, HCN3, HLA-DMB, HNF1A, HS6ST1, HSD17B2, HSPB8, HTRA1, IFFO2, IFRD1, IFT25, ITSN1, JMJD6, KANK1, KCNB1, KCND1, KCNG3, KDM4B, KHK, KLF11, KLF13, KLHL5, KLK3, KPNA3, LACTB, LARP6, LCOR, LDHA, LMO7, LRP4, LRP8, LRR1, LTV1, LYPD6, LYSMD4, MALT1, MAMLD1, MAP3K4, MAPK1, MAPRE3, MARS2, MCM10, MEAF6, MECP2, MIMS1, MLPH, MMP15, MND1, MRGBP, MRPS25, MT2A, MTCL1, MTFP1, MTMR12, MTRR, MUC5AC, MYCBP2, MYCN, MYT1L, NABP1, NCOA1, NFKBIE, NINJ1, NIP7, NKD2, NKTR, NOP56, NPHP3, NQO2, NRG4, NUP153, NUP210, ORC6, OSBPL3, OTULIN, OVGP1, P4HA2, PAGE4, PATZ1, PCBP4, PDE5A, PDPK1, PDS5B, PEX14, PFN2, PIK3C2A, PIK3R2, PINX1, PISD, PLAGL2, PLEKHF1, PLEKHG6, POLR1E, PPARGC1B, PPFIA1, PPL, PPP2R2D, PPRC1, PRDM1, PRKCE, RAB11FIP5, RAB23, RAMAC, RASSF5, RERE, RGL1, RIC8A, RIPK1, RIPK4, RIT1, RNF122, RNF149, RPP25, RPS6KA2, RRBP1, RREB1, RRM2B, RRP1B, SEC62, SELENOS, SEPTIN14, SETD3, SGSM2, SH3BP5, SHB, SHOC1, SHQ1, SIAH2, SIK1, SIRT2, SLC2A10, SLC2A8, SLC30A1, SLC35A3, SLC4A7, SLC66A2, SLC6A12, SLC7A5, SMPDL3B, SOS1, SQSTM1, STC2, STEAP1, STK24, SUN2, SUV39H1, SYT11, TADA2B, TBC1D2, TEX15, TEX2, TGIF1, TLN2, TMEM181, TMEM185A, TMEM229B, TMEM268, TMEM51, TMEM70, TNFRSF10A, TPD52, TRAF3IP2, TRIM22, TSC22D2, TTLL12, TUSC1, TXLNG, UBALD1, UBE3C, UGCG, UHRF1, ULK2, UNC5B, UNC93B1, UST, VPS9D1, WDR43, WDR91, WNT1, XRCC3, YWHAG, ZBTB7C, ZC3H12A, ZIC2, ZMYND11, ZNF276, ZNF282, ZNF319, ZNF354A, ZNF473, ZNF579, ZNF598, ZNF703, ZNF761, ZNF784
